Paper: PMC7908723
Source: Rummagene, which extracts columns of genes from supplementary tables. Genes are given as human symbols even where the study used another organism, and not in the table's order.

Column: 13287_2021_2233_MOESM1_ESM.docx-1-Gene
Caption: min at room temperature. After washing the cells with PBS, cells were permeabilized with 0.**1**  Additional file 1
Genes (13): AFP ALB ARG1 ASL ASS1 CPS1 CYP1A2 CYP2C9 CYP2D6 CYP3A4 GAPDH KRT19 SERPINA1
